Paper: PMC11788854
Source: Rummagene, which extracts columns of genes from supplementary tables. Genes are given as human symbols even where the study used another organism, and not in the table's order.

Column: mmc1.docx-1-Gene_name
Genes (6): CARM1, DDX3X, DHX15, PABPC1, RXRA, SNRPE
